Source: Rummagene, which extracts columns of genes from supplementary tables. Genes are given as human symbols even where the study used another organism, and not in the table's order.

Genes (197): ACAD8, ADORA2B, ALAD, ALAS1, ALDH1A1, ANAPC11, ARSD, ASAH1, ATP5MF, ATP5PF, ATP5PO, ATP6AP2, AZIN1, B3GAT3, BABAM2, BPNT2, CA2, CBX3, CCNT1, CDC26, COG2, COMMD10, COQ10A, COQ10B, COQ3, CYB5B, DCTPP1, DDO, DEGS1, DGUOK, DMTF1, ECHS1, EIF2B1, EIF4EBP1, ENPP3, EXOC5, EXOC8, FAR1, FBP1, FBXL13, FBXL4, FBXO4, FEM1B, FITM1, FUCA2, FUOM, GALNT10, GALNT3, GBE1, GGT1, GGT7, GLB1, GNG10, GNGT2, GSTO1, GTF2A1, H2BC13, H2BC9, HDAC3, HEMK2, HEXB, HMMR, HPRT1, HS3ST3A1, HSD17B10, INO80B, INO80D, IQGAP1, ISCA2, KLHL42, LAMTOR1, LYRM4, LYVE1, MAGT1, MANBA, MELTF, MGST2, MRPL20, MRPL24, MRPL34, MRPL41, MRPL53, MRPS15, MRPS26, MRPS34, MTIF2, MTIF3, MTMR10, MUC5B, NDUFA9, NDUFAB1, NDUFAF4, NDUFAF5, NDUFB1, NDUFS4, NEDD4L, NFYA, NLRC4, NOTCH2, NPL, NR1H2, NUDT3, NUP37, OAT, OAZ1, PCK2, PCTP, PDK4, PFKFB2, PGK1, PIWIL4, POC1B-GALNT4, POLR3GL, PPM1A, PRKACB, PRKCB, PRMT3, PRPS2, PSMB3, PSMB8, PSTK, PUM2, PYCR3, PYGL, RAB40C, RARS1, RNF103, RPE, RRM1, RSL24D1, RXRA, RYBP, SCO2, SEC61G, SELENOS, SETD1B, SGMS1, SLC17A5, SLC25A1, SLC35A1, SMURF2, SNRPB, SNRPF, SPRN, ST20-MTHFS, ST3GAL4, STAG2, SURF1, SUV39H1, SVBP, TBCE, TBXAS1, TECTB, THSD1, TIPE2, TNFRSF10C, TOMM20, TRAPPC6B, TRAPPC9, TSFM, TSNAX, TSTD1, TTLL8, UBE2W, UCHL3, UQCRC1, UQCRC2, UROD, USP42, ZFP69B, ZKSCAN5, ZNF124, ZNF208, ZNF254, ZNF274, ZNF30, ZNF302, ZNF354A, ZNF398, ZNF41, ZNF441, ZNF446, ZNF460, ZNF529, ZNF557, ZNF558, ZNF606, ZNF611, ZNF614, ZNF676, ZNF680, ZNF721, ZNF724, ZNF726, ZNF738, ZNF761, ZNF77
Column: pntd.0013836.s009.xlsx-Mild-S6_Stability_selection_of_host_genes_and_microbes_using_LASSO_for_mild

Genes (16): DCTPP1, EIF2B1, EIF4EBP1, FBXL13, LAMTOR1, MRPL34, MRPL41, MRPS15, OAZ1, PRMT3, SMURF2, SUV39H1, TNFRSF10C, ZNF441, ZNF460, ZNF676
Column: pntd.0013836.s009.xlsx-Mild-S6_Biologically_important_host_genes_and_microbes_selection

Genes (16): CCND2, CERK, DBN1, FGF13, INTS12, LSM4, NDUFB6, NLRC4, NUP88, PIK3R1, PPME1, RHOB, TIMP2, TLR4, TOMM22, TOP1
Column: pntd.0013836.s009.xlsx-Severe-S6_File_Stability_selection_of_host_genes_and_microbes_using_LASSO_for_severe

Paper: PMC12716792
